Gene lists read by software from the paper's tables and supplementary files (Rummagene). Names were converted to human gene symbols, whatever the organism studied; row order is not kept.

Genes (20): SIRT1, ITGB3, JAK2, MMP2, MDM2, MAPK1, KDR, EGFR, MAPK3, TNF, ERBB2, PTK2B, MMP1, ITGAV, ALB, HSP90AA1, CXCR4, PARP1, HIF1A, MMP9
Column: ao2c07570.nxml--name
Caption: The details of the binding affinities of saroglitazar with these targets are presented in **Table 2**  Docking Scores and Clustering Coefficient of Various Putative Targets with SaroglitazarERBB2KDREGFRMAPK1JAK2TNFPARP1CXCR4HIF1AMAPK3MMP9ITGB3ITGAVPTK2BHSP90AA1SIRT1MMP2MDM2MMP1ALB

Paper: PMC10157850
